Paper: PMC13649621
Gene lists read by software from the paper's tables and supplementary files (Rummagene). Names were converted to human gene symbols, whatever the organism studied; row order is not kept.

Column: v1.xml-Table_1-Gene_name
Genes (7): CDC25A, CDKN1A, CDK2, CDC14B, MND1, E2F8, GAPDH
